Paper: PMC4534762
Gene lists read by software from the paper's tables and supplementary files (Rummagene). Names were converted to human gene symbols, whatever the organism studied; row order is not kept.

Column: srep12989-s1.doc-11-CNV
Caption: Supplementary Information
Genes (7): C3, C5, C6, C7, C8A, C8B, C9
